Paper: PMC5722583
Source: Rummagene, which extracts columns of genes from supplementary tables. Genes are given as human symbols even where the study used another organism, and not in the table's order.

Column: oncotarget-08-97554.nxml--HB-associated_mRNAs
Caption: lncRNAs, we performed a weighted gene correlation network analysis (WGCNA) (Figure 2A) and divided **1**  Identification of HB-associated mRNAs, miRNAs and lncRNAsREPS2RETRIPK4RNF144BRPS6KA4SAR1BSDC1SEBOXSLC22A7SLC7A2SMARCA4STSSYDE1TTC39CUGT1A1VNN3WFDC3ZFYVE28ZG16ZNF584ZSCAN5AZYG11A
Genes (21): ADHFE1, AKR7A3, ALDH6A1, AMBP, APBB1IP, APOA1, CBS, CD53, CDC37L1, CRAT, CTAG2, CTAGE15, CYP1A2, CYP2C18, CYP4F2, DHTKD1, EGFR, ETS2, GAREM1, GLYAT, GPLD1

Column: oncotarget-08-97554.nxml--HB-associated
Genes (21): GPRC5C, GSTA1, GSTZ1, HAO2, INSIG1, KMO, KNG1, KRT81, LCAT, LGR4, LPA, MGAT5, MMUT, NEUROG3, NFKBIZ, OAF, PCCB, PIGC, PTCRA, RARG, RDH16

Column: oncotarget-08-97554.nxml--HB-associated_1
Genes (21): REPS2, RET, RIPK4, RNF144B, RPS6KA4, SAR1B, SDC1, SEBOX, SLC22A7, SLC7A2, SMARCA4, STS, SYDE1, TTC39C, UGT1A1, WFDC3, ZFYVE28, ZG16, ZNF584, ZSCAN5A, ZYG11A
